Paper: PMC9389883 (part 1 of 2)
Source: Rummagene, which extracts columns of genes from supplementary tables. Genes are given as human symbols even where the study used another organism, and not in the table's order.

Column: Table2.XLSX-EGCvsCG-Gene
Caption: Click here for additional data file
Genes (275): FCGR3A IDO1 SCNN1B KRT80 PLA2G7 FAM20A ATP6V0D2 CSAG1 CXCL9 COL2A1 KRT6B DSG3 DEFB4A MEP1B KLK8 PF4 HBD GDF5 F2RL2 CXCR2 TNFRSF11B MARCO NEU4 CNDP1 S100A9 TIMD4 LILRB2 PCK1 MMP3 CDX2 BTNL3 TINAG HBA2 NFE2 ANPEP CCKBR RNASE2 PSAPL1 CALHM3 IGSF6 CKMT2 ETNPPL GJB5 SLC46A3 CPVL C4BPA ADAMDEC1 EGR2 APOBEC2 NNMT MMP9 S100A3 MUC17 PRAP1 CLDN7 CLDN3 LRRC3 KLK11 SNX10 INHBA TEX11 ITLN1 CXCL2 SEMG1 PADI2 MLN HOXB13 MIA SLC7A9 SPP1 MARVELD3 REG4 PI3 CPS1 CWH43 CHIA CD55 CCR1 NAT8 GLDN B3GAT1 LRP8 ALAS2 RDH12 SIGLEC12 FABP1 TCL1A MALL CEACAM7 PHOSPHO2-KLHL23 MFAP2 KCNE2 THOC6 DEFA3 LAMP3 SERPINB5 PPBP VNN1 MAGEA12 APOA1 HKDC1 DRD5 C5AR1 CDH3 CLDN1 SLC51A ADH4 FDCSP HOXA10 MYO7B BAAT EEF1A2 SLC3A1 LRRC19 HOXC10 SIPA1L2 FAP PPP1R1B CT83 SERPINA3 CXCL3 CHI3L1 IL11 VNN2 PDPN CXCL10 SLC60A1 CA1 ADORA2B MNDA APOA4 KLK6 NKX6-2 DMBT1 MAL CHRDL2 FOXD1 ATP4A BCL2A1 FOSB ATP4B DPP4 SOX21 TREM2 UPK1B CLC CTAG1A FGG LRRC25 CXCL5 MTTP PTGS2 CEACAM6 CA9 HPN ONECUT2 CXCL13 CST6 LY6D OSM CCL20 AGMAT LEFTY1 GPA33 ACE2 NCF2 PLEKHS1 ANXA9 MUC5AC KRT17 UPP1 RGS18 DUOX1 TRIM29 GP2 TRIM50 TFPI2 REG1B SHD CLRN3 ABCG5 CDH16 CCL19 ISX GCG SLC6A14 BATF3 CCN1 NOS2 SOSTDC1 AIM2 CMTM2 CCL15 APOC3 C16orf89 ADGRE2 LILRB3 FCN1 FABP2 CCR7 CHP2 PLCXD3 RGS2 CDA C2 CCL3L3 HOXA11 MMP7 RARRES1 CD19 SLC6A19 OLFM4 AGMO CHI3L2 KRT23 CPA2 LY6K UBD RGS1 HAVCR2 ADGRG7 PDZK1 HOXA13 NAT2 MMP12 GUCA2A TNFRSF6B CHAD GPER1 LCN2 TNNC1 PLA2G2A AGT NEURL3 CCL3 AQP9 FABP6 CXCL11 CD300LF NANOS3 F12 S100A12 TGM2 ORM2 CLDN2 ADGRE3 SIGLEC10 CXCL1 MEP1A GSTA3 SAA2 IGF2BP3 CARNS1 MS4A1 FPR1 CAMK2N1 IFI44L APOC2 CKM IL2RA KCNJ15 SAA1 IL13RA2 CSAG2 TFF3 KCNJ16 SI PLEK S100A8 CCN6 ANXA13 KLK7 HTR2B GLTPD2 ADHFE1

Column: Table3.XLSX-Targets_of_MPX-Target
Caption: Click here for additional data file
Genes (630): SLC9A1 RPS6KA1 DRD2 NR3C1 HRH2 HPGDS FABP5 MET DHFR GABRA5 CDK6 PIM1 HSP90AB1 ESRRA HMOX1 CXCR1 RPS27 AURKA PGGT1B CTSK TYMS GABRA3 PIM2 PDE5A TNF TDP2 CXCR2 SELE GABBR1 GRM4 FFAR1 FUT7 JAK2 GLO1 PREP TH PDE4B HSD17B1 PDGFRA NEK2 SLC10A2 PTGDR2 CD81 HDAC8 CYP1B1 MPG MTOR CDK2 PAK4 MAPK3 KLK2 ST6GAL1 BCHE TRPC6 STS EPHB4 DRD1 AGPAT2 RPS6KA3 CCNC PTGER1 STAT3 CCR1 DAPK1 SRD5A2 SLC6A2 AKR1C3 ITK TAS2R31 RAC1 RELA PDK1 TLR4 CHRNB4 PDCD4 ERCC5 MAP2K1 HTR1D CYP2D6 TAS1R3 ABCC1 CAMK2B BRD9 ADH1A HTR2B BCL2 CAPN1 ALB PDE11A HTR2C SCD PTPN6 ACP1 PDPK1 METAP2 LCK PRKACA KDM5B HDAC7 BRPF1 WEE1 PRF1 HDAC10 ADRB2 FPR2 KCNN3 ACHE MALT1 ERBB2 RARA DUSP3 DRD3 CTSS GPR55 PDE3A PDE4D MCHR1 PTGS2 TPMT G6PD PTGES PRKCA PLA2G10 AKR1C2 IL6 GRM2 UTS2R TNKS TSPO IMPDH1 ADRA2A PRKCQ FABP4 GSK3A UGT2B7 HDAC6 EDNRA HDAC1 THRA ADRB3 GRM1 ZAP70 PLG MMP1 ITGAL FAP TOP1 FEN1 CFD CHEK1 CALM1 CTSD CHRM4 NR1I2 TRPA1 CA3 AMY1A SIRT2 CDK8 ALPL SLC6A4 CSNK2A1 KIT HDAC9 TRPM8 ABL1 XPO1 PPIA PNMT RBBP9 INSR DHODH TDO2 SLC5A4 APEX1 TBXAS1 OPRM1 MGLL PLA2G2E TACR2 PLK2 PKM KDM5A IMPDH2 MDM2 NR1H3 F10 EGLN3 EP300 RASGRP3 ADRA1D HTR1A VDR PRKAB1 PIK3CA BAZ2A TGFBR2 EZR AKT1 TACR3 MMP2 F13A1 CBR1 TRPV1 SAE1 CNR2 PPARG MAPK14 HTR5A ADRA2B HSD17B2 BRD4 ABCB1 PIK3CB NEK1 CA12 HMGCR VEGFA DUSP1 MARK1 MST1R CHRNB1 CHRNA3 CFTR PIK3R1 PDE4C PDE2A ADRA2C GRK3 CYP17A1 MMP9 GABRA2 SLC5A2 CD38 RBBP4 PLK4 ALDH2 EPHB2 RORA PRKCZ STAT6 ALPG TERT TAAR1 CETP TBXA2R QPCT KDR MPO CA1 IL2 AURKB RPS6KA5 GCGR NMUR2 PGK1 ADRA1A IL1B KCNH2 PPP5C ADCY5 BMPR1A TGM2 ATR GRK6 CDC25B PARP2 PTPRF PTK2B AKR1B1 PLA2G5 JAK1 PDE10A DCTPP1 FASN SLC16A1 NTRK1 PIM3 CNR1 MMP8 NCOR2 GRIK2 PDGFRB PIK3CD CYP11B2 PTGIR CDK9 ODC1 PTPRS NUAK1 HDAC4 MMP3 GSK3B PLA2G1B AVPR2 FYN HCAR2 ESR2 SRC FABP1 APP MMP12 CES1 MAP3K8 HSD11B2 ALOX15 NQO2 MAOB FLT4 ADORA2A PIK3CG F3 FLT3 MAPK11 HSD17B14 ADAM17 IKBKB RORC CREBBP CYP11B1 AKR1C4 PRKCE DRD4 ABCG2 MMP7 CYP2C9 GUSB DHCR7 PSEN2 SIGMAR1 CLK3 AHR HNF4A ALK ESR1 EPHX2 TTR CECR2 BRAF SQLE TTL SLC47A1 HRH3 LGALS1 ADORA3 GABRA1 PON1 ELANE THRB NAMPT LYN CDK5R1 ALOX12 PDE1A NPBWR1 CSF1R TOP2A JAK3 DYRK2 CHRM2 CES2 NR1H4 BMPR1B CACNA2D1 OPRK1 KCNA5 CDK1 OPRD1 NPC1L1 TYK2 CYP51A1 PTPRC HDAC11 PRKCH BRS3 KDM2A MAPK8 KCNA3 SREBF2 DRD5 HPGD GPR139 NAAA SLC5A1 NAE1 CDC7 CA5B KDM3A VCP KLK1 CPA3 DYRK1A LIMK1 CSNK1G1 NEK6 CLK1 SLC22A12 TYR PTAFR GLUL TLR9 LRRK2 CYP19A1 CA13 SHBG ADAM10 BRD3 CA9 BAZ2B BCL2L1 CYP1A2 PRKDC HCRTR1 KDM4E KCNN2 ESRRB CDK4 SYK BRD2 SLC1A3 MDM4 KDM5C CHEK2 CA14 PFKFB3 SRD5A1 MAPK1 SERPINE1 PPARD POLB FOLH1 RARG PTGER3 P2RX7 GRM5 LAP3 AR ATP12A KMO BMP1 FABP3 TUBB1 MYLK MTNR1B MKNK1 F2 XBP1 FGFR1 ROCK2 KAT2B DPP4 BMP4 HTR7 HTR1B MAP4K4 MPI SNCA ERN1 ALOX5AP CHRNA4 C1R IGFBP3 ADORA2B MIF LTB4R MMP13 BRD1 BCAT2 IGF1R TTK CYP2C19 PLAU PPARA NR1I3 CSNK1D PTPN2 KCNN1 ADORA1 MMP25 PLA2G2D CDC25A TEK PLAA HDAC2 AVPR1A ACVR1B PDE7A NPY5R CCNE1 KIF11 TNFRSF1A PTGS1 BACE1 MGAM SLC18A2 FDFT1 MAOA MAPKAPK2 PARP1 NOTUM CA6 PDE4A NQO1 HSD17B3 ALOX5 NR3C2 HTR6 CCNB3 CTSC PTPRCAP TGFBR1 LDHB HSD11B1 IDO1 FUCA1 DGAT1 NTRK2 AXL KDM4C PDE3B HDAC3 HDAC5 CA2 SLC28A3 TRPV3 BTK FADS1 EGFR RXRA YWHAG CACNA2D2 CHRM1 RAF1 PTGFR EGLN1 SERPINA6 PYGL CA5A CCND1 NOX4 PTGER2 CDC42 GABRB3 PLA2G2A DAGLA GPBAR1 CTSL CCNE2 GRK5 ARG1 CA7 ICAM1 BDKRB2 GCK AKR1C1 SCN9A ACVRL1 SCN4A AOC3 PARP10 HTR3A DNM1 COMT CYP1A1 PGR FNTA PGF MAPK10 GRIK1 CASP3 PAM PIP4K2C CHRNA7 SLC29A1 EPHA2 EED GRIA1 GRK2 PLAT ACLY RPS6KB1 FABP2 XDH HCRTR2 ADRB1 ROCK1 CASP7 ALDH3A1 PKN1 CBFB TNKS2 LIPE CHRM5 PLK1 PTPN1 ACVR1 NFE2L2 PTPN11 NR4A1 HAO1 TUBB3 PTGER4 CTSB CA4 KDM4A ADRA1B AKR1B10 MCL1 FAAH BMPR2 CLK2 PTK2 CYP3A4 ROS1 SLC22A6 SLC6A3 DYRK1B HTR2A MTNR1A RPS6KA2 CDC25C LDHA RET CLK4 GPR35 CHRM3 NOS2 PLK3 ECE1 HSP90AA1

Column: Table3.XLSX-Targets_of_MPX_PPI-node1
Caption: Click here for additional data file
Genes (693): CCNT1 GZMB VDR PTGER4 EPO ORC2 LIPE SMAD7 MALT1 TNKS PLAU PDE10A CTSS THRB PTGDR2 PLK3 CA2 PRKDC PLA2G5 GCK CHRNB4 PTGS1 CCNB3 PGR F3 ABCG2 FOLH1 CNR2 IMPDH2 ECE1 BRD3 KDM4A DYRK1A FDFT1 DAPK1 MAP4K4 DYRK1B KCNA5 PPARA MMP25 FADS1 MSMO1 CAPN1 CCNC SQLE DAGLA ALOX5 CDK6 PIK3CA RPS6KA2 DHFR HSD17B14 AURKA MPI PRKACA AVPR2 PLAT PAK4 TSC2 HCRTR1 DUSP1 KITLG HDAC5 TAS1R3 PIM2 RXRA SLC22A6 HSD17B2 PGK1 SIRT1 KLK1 SNCA DERL1 BRAF CTSB PRKCZ TH PPARD SLC10A2 EP300 BCL2 SCD TBL1X CFD FAAH ADCY5 PLA2G2E RORA BDKRB2 MIF TERT SLC5A1 CCND1 MTNR1A AKR1C3 CHRD GSK3A SLC6A3 RPL19 SLC18A2 FASN GRK5 PLAA RPS27 PTPRCAP HTR1D MAP3K8 FABP3 IL6 MCM4 SORL1 DNM1 TGFB3 HSD17B1 DRD2 HDAC2 NGFR SLC6A2 CCNA1 CHRM4 GRIK2 HCAR2 TRPA1 MTNR1B RARG NAE1 GABRA1 MBD2 BMP4 HPGD KDM3A RBBP4 PTK2B NOX4 EZR DPP4 RPL18A MYLK FPR2 CCND2 GSK3B CDK4 CHRM1 ADORA2B ADRA2A KDM5C ARG1 PDE4D CD4 FABP1 EPHX2 SERPINE1 KIT TGFBR2 FAP IL2RB CDK5R1 AR AHR TLR9 VCP HGF ESR2 ALOX5AP RBBP9 ELANE ALB TTK CYP17A1 PTGIR MAOA MAPKAPK2 MST1R ADRA1A NR3C1 PARP10 GLUL TYMS HPGDS RPS6KB1 CYP2C19 MKNK1 PTK2 PYGL FLT4 AKR1B10 TEK OPRD1 FNTA PFKFB3 P2RX7 BAZ2A TGFB1 MAPK1 TICAM1 SERPIND1 PDGFRA CXCR2 TACR3 CYP3A4 PLK1 BRD1 RTN4R PDE3A CCNE1 CA3 AKR1B1 G6PD KCNN1 IGF1R SRD5A2 PLK4 BTK GRIA1 PGF DCTPP1 APEX1 ADRB1 PTGER3 PDE4B ALDH3A1 LAP3 CHEK2 CA1 FKBP4 GAPDH CECR2 PDE1A ROCK2 PDE3B ACP1 AXL COMT HBEGF ORC3 DRD5 AURKB AKR1C1 PARP2 AOC3 SERPINA6 CTSK GRM2 ADRA1D PPARG GRM4 MAPK8 CDC6 NEDD8 SHBG RELB PIP4K2C CDC7 CES2 CSNK2A1 BRD4 BRS3 KAT7 PTAFR TPI1 CSF1R RELA MAPK14 PTPN1 TOP1 MMP7 CTSC CDC25C SLC5A4 PNMT IL2 F2 ODC1 VEGFA INSR KMO DHCR7 TRPC6 ROCK1 TPMT SRD5A1 CA9 HNF4A SCN4A EED FAF2 RPS12 TRPM8 MCM5 TIMP1 TGM2 LIMK1 PRKCH EREG DRD3 ABL1 NCOR2 NOS2 CHRNA3 PLA2G1B FGFR1 PIK3CB KLK2 PTPN6 KDM5A HTR3A RAF1 KDM2A RPS16 TOPBP1 PGGT1B CHRNA7 PARD6A ADAM10 ALPG GABRB3 PTPN11 PIK3R2 PDK1 PTGFR CHRM5 FLT3 ICAM3 PRKAB1 ITK HRH3 LCK GLO1 HDAC10 KIF11 PPP5C FFAR1 GABBR1 EFNB2 MMP8 BMPR1B PDGFRB KCNN3 RET CTSL PAM PEBP1 TRAF2 CDKN1B ERBB2 PLA2G10 FOXA1 FUCA1 KCNN2 RAC1 GRK6 MGLL MMP2 PARP1 BMP1 ACVR1B PON1 CA14 GUSB FUT7 EPHB4 XPO1 NFKB1 NAMPT GRIK1 AMY1A UBA2 HMOX1 CYP1A2 SIRT2 CCR1 ACVRL1 FABP4 SLC22A12 EGLN3 LRP1 RPS6KA5 SREBF2 SNAI1 GPBAR1 BMPR1A HDAC7 HSD11B2 CA6 THRA F13A1 HDAC11 CASP7 MMP12 ESRRB NTRK1 CYP1A1 HTR6 GRM1 HSP90AB1 CREBBP CHEK1 ROS1 NPY5R CD79A CDK2 SLC6A4 NR4A1 HTR2A CHRNA4 HDAC1 CYP11B2 IL1B RBX1 NEK2 CA13 NR3C2 PDE4A SLC5A2 TLR4 CES1 PTGER1 CPA3 MMP1 CCNB1 ERCC5 STUB1 DLGAP5 JAK3 GRM5 CDK8 EGLN1 ALDH2 PLA2G2A NAAA METAP2 CNR1 CDH1 PKN1 PDE2A LDHB PIM1 APOE NPC1L1 GABRA5 AKR1C2 TNFRSF1A CDC25B CLK1 LYN RORC HDAC4 CA12 HSD11B1 RBL2 AVPR1A EPHB2 LGALS1 PIK3R1 LDHA ADRA2C MAPK10 CETP PLG BRD9 NEK1 PDPK1 MAOB CDC25A CHRM2 SNCAIP SAE1 HDAC8 PDE4C TGFBR1 CSNK1G1 DYRK2 APP PLCG1 AHSA1 PTPRC PTPRF PTGES ABCC1 SIGMAR1 TAB1 EFNB1 FEN1 PIK3CD HSP90AA1 FCGRT PIM3 NR1H3 MMP9 ALOX12 FYN BRD2 ORC6 PLK2 HTR2B MAPK11 IGFBP3 NEK6 ITGAL PPIA PSEN2 STAT6 ACVR1 PRKCE TBXA2R CXCR1 IKBKB NR1I3 SYK KEAP1 LTB4R PTGER2 BACE1 MGAM ESR1 CBFB TDP2 DNAJB1 CALM1 ADH1A MAPK8IP1 ACHE BRPF1 MYOD1 CACNA2D1 RPS6KA1 MTOR F10 MMP13 CD38 MET ICAM1 AGPAT2 NQO1 ACLY MCHR1 BIK GABRA2 PREP KRAS PRKCQ ALK NFKBIA EDNRA ADORA2A EPHA2 CYP1B1 NCAPG ALPL PKM HDAC6 EPOR MARK1 TNF KCNH2 HDAC3 HTR7 ABCB1 CCNE2 CEBPE CA4 PTPRS BCL2L1 HMGCR HTR1A LRRK2 NFE2L2 ERN1 SLC16A1 CLK4 HTR5A ADORA1 HAO1 KIF23 TUBB3 APC H4C6 SLC28A3 JAK1 CHRM3 ADRA2B PTGS2 NTRK2 STAT3 PDE11A MDM2 MPO ADRB3 KDM4C BCAT2 DRD1 SELE CYP11B1 C1R TTR DGAT1 MAPK3 CBR1 FABP5 ADAM17 CSNK1D HTR2C SLC9A1 GRK2 RIPK1 GABRA3 DUSP3 PDE5A HSD17B3 CASP3 BAZ2B AKT1 KLB CD81 CDC42 DHODH PTPN2 KAT2B HTR1B MMP3 MPG CA5A DRD4 CDK1 PDCD4 MAP2K1 JAK2 GPR35 ADRA1B PRKCA NR1I2 SLC1A3 ALOX15 PRF1 KDM5B RARA CTSD BCHE GCGR TDO2 BLNK SRC IMPDH1 HRG KDR OPRM1 HDAC9 LCP2 EGFR PIK3CG OPRK1 CYP51A1 CYP2D6 KCNA3 NR1H4 CLK3 SCN9A ATP12A GRK3 FABP2 TOP2A IL10RA MCL1 CYP19A1 CD22 CHRNB1 SORT1 FGF23 CDC37 BMPR2 ADORA3 FNTB ATR RPS6KA3 POLB PLA2G2D ITGAV SLC29A1 CLK2 ADRB2 MDM4 AKR1C4 IDO1 GPR55 CACNA2D2 TTL NDC80 CFTR CDK9 CAMK2B CYP2C9 RPL35 ESRRA

Column: Table3.XLSX-Targets_of_MPX_PPI-node2
Caption: Click here for additional data file
Genes (701): PTK2B SLC28A3 PDE4A HTR3A RASGRP3 DRD4 TRPV1 RBX1 PRF1 PLK1 KCNN3 ADRB2 HDAC11 PPIA DAPK1 ITK CLK3 TICAM1 ADORA3 JAK2 LDHA EPO HPGD LRRK2 BRAF PDE5A VEGFA NR4A1 HDAC6 PTPN11 NR1H4 EPOR ADRA2B FAF2 HTR1B PLAU CD4 HSD17B2 FUCA1 DAGLA TGFB3 PRKCH CA12 KIT GABRA3 IL1B AKR1B1 NQO2 ECE1 HGF OPRK1 FAAH MGLL F2 ERCC5 HDAC10 PRKAB1 STAT6 DERL1 TSPO GRK2 NTRK2 CASP7 VDR DPP4 MMP3 CAPN1 KDM3A CAMK2B BRD1 CSNK1G1 SLC6A3 SQLE ATP12A XBP1 HTR1A MCM5 ERBB2 IGFBP3 CA13 TIMP1 LRP1 PTGS2 KIF11 CTSC SRD5A1 MAOB TGM2 ROCK1 BRD9 CA9 NR1I3 NR1H3 AURKB IL2RB WEE1 CD22 MTNR1A CTSK NPC1L1 MAPK8 CTSS BRD2 HNF4A GPR55 KCNH2 GPBAR1 DRD5 IL2 SLC6A2 KAT2B FABP1 MAPK3 KDR OPRM1 JAK1 THRA SRC GRK5 DHODH HSD17B1 PEBP1 HDAC4 ORC3 MMP25 APOE GABRA2 CCNT1 CA5B CCNB1 FABP2 ESRRB NFKBIA RBL2 GSK3A FASN CHRM4 RPL19 KDM2A TNKS2 PAK4 ROCK2 HAO1 CYP11B2 ADRA2A UBE2M TTL NQO1 FNTA HPGDS AKR1B10 AOC3 GABRA1 PARP2 SERPINA6 PPARA SELE ORC6 PIK3CG SLC5A4 FABP5 RPS6KA2 CHEK1 RBBP9 CCNC MET CLK4 TNF FCGRT TAS2R31 KITLG TBXA2R FLT4 ARG1 MAPK11 PNMT UBA2 HTR7 ADAM17 PREP CYP2C9 AHR SNCA TNKS DNAJB1 MGAM SRD5A2 FGFR1 CA14 MCM4 PTGER1 RELA EDNRA EGFR GCGR IMPDH2 SLC6A4 SLC10A2 TEK ADRB3 HTR2B HTR6 EPHA2 ADORA1 SLC16A1 EFNB2 NPY5R CDH1 KDM4A CXCR2 DHFR PIK3R2 CACNA2D1 MMP7 FPR2 DYRK1B ERN1 SREBF2 HDAC3 ADRB1 PYGL ORC2 GUSB KCNN1 EFNB1 EGLN1 MSMO1 HTR2C IL6 DCTPP1 HRG CDC25B GLUL CHEK2 HCRTR2 TH ITGAL PRKACA PIM3 GRK3 CHRNA4 CYP11B1 TBL1X EPHB4 SHBG PTGER2 PSEN2 MCHR1 CFTR PTGES EPHB2 GRIA1 FOXA1 HDAC2 PRKDC FKBP4 ZAP70 HRH2 SLC9A1 TYR LIMK1 BRPF1 KMO AMY1A NOS2 PRKCQ ESRRA CREBBP FLT3 EZR CTSB BRD3 METAP2 TAB1 PDE2A PDE4C PLA2G2E PTPRC PDE7A HBEGF NAAA CCR1 NOX4 PLA2G2D RPS6KA3 EPHX2 GRIK1 CDC25A SAE1 PTGS1 BTK CDKN1B F13A1 DUSP1 RPS12 HTR2A CHRNB4 IL10RA CYP17A1 PARP1 ADRA1D ESR1 APC CBR1 CHRM3 IDO1 CTSD HRH3 PTPN1 SORL1 CDC37 QPCT PIP4K2C BIK HCRTR1 SMAD7 ADORA2B PDE1A FGF23 HDAC8 PPARD BMPR1B BACE1 TTK MAPKAPK2 HSD17B3 MMP1 DLGAP5 EGLN3 FABP4 LGALS1 MMP8 NEK2 ALK HSD11B2 FAP NTRK1 CA7 AXL INSR WASL H4C6 ALOX5 HDAC1 ATR ALB SERPIND1 PDE11A NEK6 GLO1 MALT1 HTR1D TRPA1 TOP1 FADS1 DNM1 NR3C1 AR ALOX12 PGR ACVRL1 TSC2 SIGMAR1 CETP TDP2 PTPRCAP FEN1 TNFRSF1A TPMT CDK8 MIF LYN PIK3CA CDK2 SERPINE1 P2RX7 TTR PPARG NFKB1 MST1R PLK2 GABBR1 BCHE SCN9A KLK2 CALM1 ICAM1 PTGER3 PRKCE CYP1A1 PIK3CB PARP10 TACR3 BMP1 VCP TOP2A PIK3CD TDO2 CDC7 PTPRF AURKA RPL18A GRIK2 CYP51A1 KAT7 ALDH2 RARG SLC47A1 C1R PARD6A PTPN6 FOLH1 XDH PLA2G1B RORA ADRA2C CACNA2D2 TRPC6 KRAS STS PTAFR KDM4E ADRA1B TGFB1 KIF23 PTGIR NCAPG NDC80 CD81 CDK9 CSF1R TLR9 PLAA ITGAV BLNK LTB4R CHRNA3 PFKFB3 SLC5A1 RELB KLB PRKCZ APEX1 CDK4 CHRNA7 UGT2B7 PDGFRB ALOX15 NGFR NEDD8 TUBB3 HDAC9 SORT1 CDK5R1 HSD11B1 ALDH3A1 HDAC7 RXRA MAP3K8 PDCD4 PDE4D BMPR1A LCK RAC1 SNCAIP RPL35 PTGDR2 KCNA3 F3 FABP3 RPS6KA1 GRM2 NCOR2 ST6GAL1 PRKCA ODC1 DRD3 GCK FDFT1 RTN4R GZMB MDM2 MPO ABL1 MMP13 CDC25C MTNR1B AKR1C2 MMP9 PIK3R1 BCL2L1 DYRK1A CBFB MAP4K4 CA4 IGF1R RARA PKN1 PDGFRA SIRT2 RPS6KB1 BCAT2 SYK APP CCNA1 YWHAG PGF TUBB1 TAS1R3 TAAR1 TLR4 HTR5A FFAR1 TERT HSD17B14 GAPDH CSNK2A1 RORC GRM5 LDHB ROS1 ACVR1B ABCC1 POLB TRPV3 MMP12 BDKRB2 KDM5A RPS27 STUB1 SLC22A12 CECR2 CDC6 RPS16 MAPK10 BMP4 MAPK1 PDE10A CA6 PLAT AKR1C3 GPR35 TGFBR2 CASP3 CYP2C19 DHCR7 SIRT1 GABRA5 KDM4C PTPN2 CCNE2 PPP5C CA1 MKNK1 PDPK1 KCNN2 CCNE1 MBD2 SLC22A6 TYK2 CXCR1 OPRD1 SNAI1 CA2 PLK4 MAOA LIPE ADORA2A PGK1 EREG TRPM8 CDC42 CHRNB1 CES1 CCNB3 MAPK8IP1 PON1 THRB PDE3B TACR2 CFD EP300 PLA2G2A HSP90AA1 CYP3A4 CLK2 STAT3 GABRB3 CHRD LAP3 GRK6 PLA2G10 MPI NR1I2 NAE1 CTSL DUSP3 MDM4 CDK6 MYOD1 CD79A PLG RET CD38 PDE3A PAM SLC18A2 PLK3 FYN ICAM3 PIM1 PTPRS XPO1 KDM5C MCL1 PDK1 HDAC5 NR3C2 BMPR2 GRM4 NAMPT CA3 MAPK14 NFE2L2 CYP1A2 RAF1 RPS6KA5 TPI1 ABCG2 BRD4 GRM1 PTK2 SLC1A3 RIPK1 CYP19A1 VTN BCL2 AKT1 IMPDH1 DRD2 KLK1 MTOR CA5A FNTB F10 EED PTGER4 AVPR2 TYMS PLCG1 CES2 MPG G6PD DRD1 HMGCR PTGFR AKR1C4 CHRM1 TGFBR1 MAP2K1 PKM TRAF2 CCND1 KEAP1 LCP2 CNR2 TBXAS1 CYP1B1 RBBP4 CNR1 SCD SLC29A1 ALOX5AP TOPBP1 CHRM5 CYP2D6 PIM2 ESR2 HCAR2 DGAT1 HMOX1 CHRM2 JAK3 COMT HSP90AB1 PDE4B PLA2G5 CCND2 KDM5B SCN4A KCNA5 IKBKB GSK3B ELANE MMP2 MYLK PGGT1B SLC5A2 MARK1 CSNK1D CDK1

Column: Table3.XLSX-Targets_of_PLGC-Target
Caption: Click here for additional data file
Genes (499): ALDH3A1 SLC35F3 CARTPT UNC93A C4BPA CPE CXCR2 B3GNT8 MUC5AC SOSTDC1 TMEM184A FAM110B CPS1 DEFA6 SSTR2 PHYHD1 MARVELD3 SCGB2A1 KREMEN2 DSG3 HPN TMEM266 ETV4 CEACAM7 CCDC89 CLTRN CLRN3 NTS B3GNT6 SUCNR1 ATP2C2 SLC5A1 VNN1 SLC51A KRT17 CLDN3 ITLN2 MALL ADH6 KCNE2 MLN BEND5 MUC13 PGA3 MYRFL RAB37 CTTNBP2 ANKRD29 PLA2G2A TNNC1 GDF15 HACD1 SIGLEC11 TUBAL3 RGS1 REC8 RPS4Y2 WASF3 PLCXD3 KLK6 LRP8 EGR4 MAL CAMK2N1 CEACAM6 RPRM KRT6B KCNJ16 MAP7D2 GHR TIMP4 CDH3 SLC5A5 DNER AQP2 DUOX2 TMPRSS15 FAR2 PPP1R1B MEP1B CLDN4 SI APOA4 RHOBTB3 PTPN13 LARP6 UPP1 SERPINA5 LEFTY1 PLIN5 PALM3 CCND2 ADGRG2 STK32B HOXA9 CCN6 ENOX1 SEMG1 ATP4A NKX6-2 EGFL6 CYP1A1 EPHB6 EPHX4 ZNF385B BEX1 C16orf89 TRIM50 FCGR3A TBX3 GKN2 TRIM29 FPR1 HKDC1 MOGAT2 KLHDC8A APOC3 PTGER3 ANXA2 GRIN2D SLC30A10 ENPP5 PYDC1 BNIP3 ASS1 MAGEH1 BAAT ATP13A4 GCG CXCL17 CCKAR FABP2 PITX2 ESRRG KLK8 HOXA13 SMARCD3 TNFSF9 LY6D MEP1A CDK14 COLEC12 GPER1 SULT1E1 CAPN13 CHGB AQP9 ADORA2B LRRC3 LIPF ACADL HOXA11 GLTPD2 FABP6 CWH43 CFAP92 CCKBR GNMT RNF186 HTR1D DPEP1 LGALS7 BEX2 GAMT SYT4 GAST FAM20A GABRG2 GJB5 PDIA2 DMBT1 C3orf18 C17orf78 HOXB7 CHRDL2 HOXA10 ANXA13 CDH16 LRRC19 SLC6A19 CDA ADRB2 FOSL1 BTNL3 SLC16A2 CXCL2 CHP2 TFF3 CXCL3 S100A3 CARNS1 DPT CHST5 KLK10 FOSB RBPMS2 MICU3 SERPINA4 PADI2 TFPI2 A1CF NPHS1 CA9 HENMT1 EPHB2 CRABP2 SLC17A4 CITED1 TCEAL2 IRX2 S100A9 FABP1 EDN3 GLDN NMUR2 TEX11 GHRL TMCO5A FBXL13 SLC27A2 HTR2B OVOL1 CBS SLC7A9 PELI2 G0S2 NAT2 NEUROD2 GKN1 FLVCR2 MDFI TSPYL5 ZNF488 NEU4 CHI3L1 PLEKHS1 RBP2 REG4 CHIA MSX1 SOX2 GUCA1C C5AR1 MEX3A CHAD LTF TRABD2A CLDN1 DUOXA1 CKM ETNPPL MUC17 KCNJ15 FNDC5 SLC60A1 CDX2 TCN1 PCSK1 ANPEP GCNT3 TINAG PGC DHRS9 EEF1A2 ACE2 PPP1R3C CAPN9 TRPM2 FUT1 CNTNAP2 UGT2B7 MLIP UPK1B SCNN1B PLA2G7 SHD METTL27 LIPG PRAC1 GSTA3 HES2 HOXB6 MMP3 KCNE4 PI3 AQP4 CCL15 AGMAT INSL5 P3H2 DMRTA1 SIPA1L2 PDE1B AGMO SULT2A1 PHOSPHO2-KLHL23 S100A10 RARRES1 PDILT CLDN2 ASCL2 DACH1 LYPD6B CT83 PRAP1 CSAG1 LRATD1 KANK4 GPA33 AKAP19 LRRC17 HP CLDN7 GALNT8 RNF217 FZD8 SLC3A1 KLK7 PTPRZ1 FABP3 ONECUT2 THBS2 PWWP3B PSAPL1 KRT16 CPA2 CNDP1 REG3G AR ATP4B ACTL8 PPP1R14D MMP12 GALNT14 FGA KRT80 TNFRSF12A FAM25A EVL INSM1 ALB SLC18A1 FGG CA1 MTTP PDZK1 KRT7 DPP4 IGFALS ADHFE1 NPNT SYNPR TNNC2 NPY CHRNA5 MMP7 CGNL1 PABPC1L2B ADGRG7 NALF2 EYA2 CIMIP1 HOXB13 NANOS3 MYO7B SLC16A7 KLK1 DUOX1 ZNF415 FOXJ1 PF4 ADH4 THOC6 KRT14 ALDOB SLC26A7 ORM1 GAL TRIM15 MAGEA12 SLC1A2 LCN2 CCDC190 CLIC6 CCL20 PABPC3 MUC20 FGB GREM2 DRD5 KLK12 KCNIP3 ANXA9 CD55 CFTR CKMT2 TM4SF4 P2RX2 FGFBP1 ABCG5 COL2A1 STK31 ST3GAL1 OTC TDRD9 FOLR1 PCK1 RDH12 CST1 KLK11 CCL25 NIM1K S100A12 GUCA2A PPP2R3A SST OLFM4 TRIM54 B3GAT1 HDC GPRC5A HSPA4L SPINK2 CLDN15 MUCL3 HOXB5 REEP6 ISX VIL1 SNRPN FXYD4 CLCNKA TNFRSF11B OTOP3 FOXD1 TFAP2A CALHM3 GDF5 FOLH1 DEFA3 EFEMP1 KCNMB2 REG1B CRIP3 SVOP PPBP MRGPRX3 C11orf86 GC BTBD16 PIK3C2G SBSPON CEACAM3 NOS2 KIF5C KCNK2 CRYBG2 SERPINB5 APOH ORM2 NEUROD1 MSMB LIPC GRIA4 SAA1 CXCL1 F12 ID4 CSTA VSIG1 HOMER2 RGL3 SPINK13 ABCC5 ALPI LIFR PAQR5 APOBEC2 CYP4F22 SOX21 ITLN1 LYPD2 KCNH6 OSR2 S100A8 TMEM37 LAMA2 FOXC1 CXCL5 GPR155 PTF1A HOXC10 JPH1 HPR KRT23 DKK1 GP2 CCN1 NXF3
